Paper: PMC9352488
Gene lists read by software from the paper's tables and supplementary files (Rummagene). Names were converted to human gene symbols, whatever the organism studied; row order is not kept.

Column: OMCL2022-8255550.nxml--Cell_name
Caption: that there were three subsets within our threshold range, namely, C2, C8, and C10 (**Table 1**)  Differences of 11 subgroups in islet β cell samples between T2DM patients and nondiabetic controlsC0C1C2C3C4C5C6C7C8C9C10
Genes (8): C9 C7 C5 C2 C4A C12orf57 C6 C3
